Paper: PMC12717210 (part 4 of 4)
Source: Rummagene, which extracts columns of genes from supplementary tables. Genes are given as human symbols even where the study used another organism, and not in the table's order.

Column: 41467_2025_66109_MOESM3_ESM.xlsx-Supplementary_Data_17-Unnamed_15
Genes (392): TARS2, KLC1, RFT1, FES, DNAH1, CDIPT, SEZ6L2, DGKI, H3C14, KCTD13, SAXO4, POU3F2, SLC3A2, ABHD14A-ACY1, DHX38, PRRT2, GATC, CCDC150, CKB, RSRC1, MYO18A, GRIK3, MINDY1, ITIH1, TACC1, MKRN1, SLC68A1, FSIP1, ITFG2, INO80E, COQ10B, VWCE, PPP1R13B, WBP1L, TRAF3, YPEL3, SATB2, ZNF804A, PCLO, ADAMTSL3, AS3MT, TMEM179, TMEM258, CUEDC2, PLB1, PGAP1, INA, DRD2, PPP4C, NTM, CDC42BPB, BNC1, SF3B1, COX19, PRPF3, CACNA1I, EML3, BAD, CTSS, STIMATE-MUSTN1, COX6A1, ERC1, ANKRD44, SF1, SSBP1, DNAJC4, ACTR1A, TNFAIP2, TRIM77, LYSMD1, GSDME, TNNC1, NSUN6, BAG5, SFXN2, XRCC3, SIL1, KIF22, ANP32E, YJEFN3, KDM7A, PMFBP1, NDUFB2, MRM2, SH3GL3, ATG16L1, SNAP91, H2BC21, ZNF771, ETF1, COQ5, SETD1B, CDC42SE1, TRIM8, ELFN1, KDM2B, PCMTD1, IQCF3, ELOVL3, ANAPC5, PAGR1, VEGFB, P2RX7, NOX4, TRIAP1, NEK4, MARK2, ARL3, CCDC190, OASL, FTCDNL1, TMEM219, TMPRSS5, MYRF, ANKS1B, STIP1, PBX1, GPR137, GRM5, POFUT3, ACADS, MAU2, TRPT1, CDC25C, NMB, MRPS33, PRUNE1, SLC28A1, TYR, SRSF9, STARD7, ZNF506, SGO2, TRMT61A, POC1A, MAD1L1, INF2, STAB1, MLEC, TMEM184A, THBS1, IQGAP1, MUSTN1, EIF5, ALAS1, LPAR2, BCL11A, TMOD4, RGS6, ITIH4, PLCL1, CABP1, NPAS3, MTMR11, SPINDOC, ECM1, PIPOX, FLRT1, SUFU, RHOF, BCL11B, CNTN4, RASGRP1, H2AC21, WDR73, KDM3B, NFKB2, FIMP1, MOB4, SFMBT1, NOLC1, PLA2G1B, MAFK, RAB35, ADAMTSL4, RFTN2, CNNM3, CRTC3, DENND11, WEE2, ATP13A1, PITX3, SACK1F, TBC1D10B, PDE8A, TAF5, MATR3, COA8, TRIM49D1, HSPD1, FURIN, UNC119B, GCN1, PGA5, ZNF101, HNF1A, FSIP2, NT5DC2, C12orf43, SOX5, SPATA2, RPEL1, GOLGA6L4, REEP2, SNX19, TM6SF2, MARS2, TRIM64B, NDUFA13, PCGF6, FCGR1A, MACROD1, PSMD9, CTSK, PLPP5, LSM1, ZCCHC7, NUDT22, DOC2A, DCC, SNX8, ASPG, RPTOR, GRIN2A, CACNA1C, SORCS3, CALHM1, ROM1, ENTHD1, MSI1, GATAD2A, ZNF592, SEMA3G, NPIPB11, STIMATE, MAZ, ABHD14B, FBXL15, KCNB1, GLT8D1, NGEF, BOLA1, SPATS2L, TNRC6B, KCNQ5, CPSF7, PLCB3, PREX1, INCENP, UQCC5, HPD, TTC12, PLEKHO1, GMIP, OTUB1, ADAMTS15, BICDL1, ZFYVE21, ZNF608, RBFOX1, FAM221A, COX8A, BAG4, PPP1R14B, H2AC18, ATP5MJ, SEC11A, FAM178B, ZNF689, CLK1, ARNT, ADAP1, LMAN2L, RCCD1, AMN, SV2A, MLLT11, DCLK3, TYW5, SUGP1, TFAP2D, NAA40, BOLL, ANXA9, OTUD7B, MVP, TUT1, RBKS, H2AC19, FKBP2, SUN1, TFAP2B, ABHD14A, GRAP2, PXDNL, EIF3B, QPRT, TAS2R3, HPR, NT5C2, SPN, KCTD18, H3C15, PCBP4, SCNM1, ADAMTS8, FOSL2, ANKRD36, NISCH, GNL3, SEZ6, MRPS21, B3GAT3, GRIA1, TDRD9, FADS2, SLC22A10, PPP2R2B, GANAB, PSD, GBF1, CACNB2, BORCS7, PBRM1, NAA11, SPPL3, H4C15, CYP17A1, FAM53C, PHF7, SETDB1, KANSL3, FAHD2B, NEU2, ADSS1, TMEM120B, LRRC10B, SHISA9, CNNM2, CACNA1D, ASPHD1, GRM3, DDHD2, DCTPP1, H2AC20, ITIH3, LETM2, HCN1, AGK, ITPRIPL1, RCOR2, MRPL33, PSMG3, ACY1, NMUR2, NCAPH, VPS45, GARIN6, ARID5A, PBX4, ZC3H12A, CAMKK2, ZSCAN2, GPN1, ATOX1, POP5, ANKRD23, DYNLL1, VRK2, RNF10, EXOC3L4, INPP5D, SPCS1, TAOK2, ZFAND2A, GNA12, NSD3, ATXN1L, SIVA1, CDC23, TSLIG3B, ZNF687, UNC5D, CNNM4, FGFR1, OSBPL3, STAR, AOX1, MARK3, FADS1, SLC22A6, SF3B4

Column: 41467_2025_66109_MOESM3_ESM.xlsx-Supplementary_Data_17-Unnamed_16
Genes (114): SCN9A, LMAN2L, MECP2, PIGH, CNTNAP2, GABRB2, TNF, SLC35A2, SYNGAP1, ADRA2A, ACTG1, IL1B, WDR45, AKT1, EARS2, OPRM1, SPARCL1, PCDH19, ASXL3, HNRNPU, NPY2R, FOXG1, NEXMIF, CACNA2D2, FOS, EIF2A, GRIN2B, VDAC1, TSC1, ZDHHC9, ERN1, FOLR1, KCND2, PCDH12, BDNF, SLC6A1, POMC, GRIN2A, GABRB3, GFAP, SLC1A2, ANKRD11, SCN2A, SCN8A, IQSEC2, GRM1, LGI1, OPRD1, TANC2, FGFR3, SETD1A, EIF2S3, KDM5C, CDKL5, GAD2, TXNRD1, DNM1, SLC1A1, FLNA, STXBP1, P2RX4, FOSB, DDX3X, MEF2C, GABRG2, SLC12A5, PIGQ, UBE3A, RARS2, CACNB4, PURA, GNAO1, NPY, SLC5A6, ASTN1, PRRT2, SELENOW, POLG, HCN1, IL6, RAB39B, L2HGDH, TGFB1, CHRM2, GLUD1, CHD2, KCNH5, AGMO, AUTS2, ILK, SLC4A10, SCN1A, DYRK1A, CHRM1, VDAC2, ALB, SLC1A3, ALG13, STAMBP, CERT1, SMC1A, SNAP25, KCNAB2, KCNH1, STX1B, ABCB1, EEF1A2, P2RX2, SLC12A2, TSC2, GPX1, KCNQ2, ARID1B, KCNT2

Column: 41467_2025_66109_MOESM3_ESM.xlsx-Supplementary_Data_17-Unnamed_17
Genes (75): CNTF, OGG1, BDNF, HAAO, IGF1, TP53, BAX, IP6K2, CASP6, ZDHHC17, MT-ND3, FAAH, SLC2A3, RGS12, MAOB, ITPR1, DIABLO, GRIN2B, ALB, ATXN1, PDE10A, QPRT, AIFM1, SOD1, RELN, FAN1, CAT, MBP, GRK4, EPO, SNCA, AR, GAP43, ABAT, LEP, IL6, TBP, NFE2L2, CREB1, SH3BP2, GAL, HTT, GDNF, PPARGC1A, GSR, PPP1R1B, MAOA, SIRT1, SIGMAR1, GABPA, DRD1, MSANTD1, NRSN1, HAP1, JPH3, APOE, E2F1, CNR2, RNF4, BCL2, PTGS2, NOS3, DUSP1, ADD1, CNR1, RCAN1, SLC29A1, PPARD, REST, ATXN3, NPY, TGM2, MMP9, ZDHHC13, ADGB

Column: 41467_2025_66109_MOESM3_ESM.xlsx-Supplementary_Data_17-Unnamed_18
Genes (198): CKB, FKBP2, TRIM64B, ITFG2, KDM2B, TCAIM, SEZ6, VEGFB, ANKRD44, HSPD1, TRIM77, PROX2, EPSTI1, ENO1, PARK7, OASL, RCOR2, ZNF410, YLPM1, ACADS, TRAF3, PREX1, LRRC9, ACO2, NOX4, ADSL, L3MBTL2, PCMTD1, COX6A1, PCDH8, CHADL, GSDME, VWCE, CAMKK2, SPINDOC, FADS1, DYNLL1, P2RX7, PLCL1, MACROD1, ANAPC5, DCAF4L1, LIMCH1, RERE, CNMD, ZNF608, DNAJC4, TMPRSS5, PXDNL, LRRC10B, PPP2R5E, GRM5, PIPOX, EXOC3L4, BICDL1, ABHD5, MYRF, PPP1R14B, ROM1, PMM1, OTUB1, SRSF9, PMFBP1, KCNB1, RSRC1, PGAP1, SORCS3, NAA40, STIP1, TRIAP1, CCDC150, DHX38, INCENP, RBFOX1, SLC22A6, ATXN1L, BCL11A, COQ5, RCN1, UNC119B, KLC1, SETD1B, GPR137, ERRFI1, COX8A, CCNH, SLC45A1, MLEC, SOX5, DESI1, ZCCHC7, MIDEAS, PCLO, MYO18A, WDR89, SUGT1, TEF, IMMP1L, HPD, SLC30A9, SYNE2, SLC3A2, HNRNPA1L2, COQ10B, TRIM49D1, POP5, TOB2, NEK9, RGS6, MARS2, DCC, SF3B1, CABP1, B3GAT3, UCHL1, PGA5, ELP4, GATC, RBX1, FLRT1, PHOX2B, TUT1, RPS6KL1, NAA11, EML3, COA8, CACNA1C, HP, PAX6, FADS2, NEGR1, MARK3, SPPL3, ENOX1, BAD, RAB35, TRPT1, DLST, RHOF, MEF2C, DRD2, SF1, SAXO4, RFTN2, WT1, TTC12, PLCB3, FAM221A, C12orf43, LRFN5, ATP5MJ, SLC43A1, TYR, PLA2G1B, PSMD9, MARK2, CTNND1, TMEM258, RTN1, TRMT61A, ZC3H12A, TMEM120B, ESR2, OSBPL3, KCNQ5, OLFM4, MSI1, EP300, SHISA9, RNF10, HPR, AREL1, BOLL, MOB4, SPTB, SLC22A10, XPNPEP3, TENM2, OR5B21, HNF1A, DCDC1, SLC25A17, ST13, TMEM161B, GCN1, ANO10, ZNF852, TCF4, ZC3H7B, OR5AK2, GANAB, CPSF7, TNFAIP2, TMEM42, XRCC6, GRIK3, SPATA2, NUDT22

Column: 41467_2025_66109_MOESM3_ESM.xlsx-Supplementary_Data_17-Unnamed_19
Genes (47): CD6, IRF8, TNFAIP3, IL1RN, SLC11A1, POMC, HLA-DRA, MCAM, CLDN11, CD40, MTR, CLEC16A, IL10, IL12A, STAT4, CASP1, P2RX7, KIF1B, SELE, NLRP3, IL2RA, IFNB1, CD58, PDCD1, TNFSF14, TNF, IL17A, NECTIN2, BCHE, IL7R, ICAM1, HLA-DRB1, IFNG, TYK2, VCAM1, HLA-DQB1, RBPJ, CNR1, IL1B, TNFRSF1A, GC, KCNJ10, APOE, VDR, HLA-DPB1, CBLB, IL7

Column: 41467_2025_66109_MOESM3_ESM.xlsx-Supplementary_Data_17-Unnamed_20
Genes (270): POLE, FRY, FBXO15, CCR3, FXN, HLA-DOB, ADAMTSL3, NAA50, BCR, GLIS3, QRFP, CTNNA2, TMEM131L, C8orf34, CCS, NFRKB, TNFSF4, DNMT1, EGFLAM, HLA-DQA1, GCG, IFNA13, CLOCK, TRA, COLGALT1, TRIM9, RYR2, TMEM108, P2RX5, PSMA5, PRCP, AGTR1, DPP10, PDE7B, PLB1, FHOD3, HLA-DQB1, KLF12, P2RY11, HLA-DQA2, FRMPD2, NCOR2, CTSH, VAV1, CDKAL1, HLA-A, CENPC, P2RX1, HCRTR1, ATP2B2, MDGA2, SLC28A3, CRP, KCNE4, VAT1L, LRRN1, MRPL24, EDNRA, COL14A1, CCR1, DAP3, ITCH, TAC1, HS6ST3, VDR, CSF3, EHMT1, TIAM1, ANO3, NOTCH4, DENND3, HCRTR2, TRH, RIT2, SALL4, IFNA2, PALLD, WDR48, IFNA17, ZNF365, DHODH, GPC5, SERAC1, SUMF1, FHIT, MMP26, ALKBH8, SKOR1, MAGI1, CSMD3, FGF21, HTR2A, HDC, ACSS1, CTNND2, ELMO1, PSMB9, HLA-DRB5, SWAP70, SMUG1, LYRM4, CYB5B, MOG, HLA-DRA, AKAP6, SHKBP1, PTPRD, P2RY2, SDK1, NRXN1, SNX29, GNAO1, ASIC2, AGBL1, CPT1B, LEP, AK5, ZGLP1, PDYN, PIK3AP1, ATG5, ITGA3, TOGARAM2, DCDC2C, HLA-F, NKAIN3, CEP112, MRAS, SUN5, REM1, SLC14A2, SERPING1, NT5DC1, JAKMIP2, BTNL2, ABCC9, P2RY1, PENK, DYNC2LI1, VAV2, P2RX3, HDAC9, DLGAP1, FOXP2, EPM2A, CILP, RANGAP1, DDAH1, GHRH, ZNF385D, DCHS1, DPYD, RNGTT, P2RX6, HLA-DRB1, LRRC4C, NPFFR2, CDK8, NDST3, NOL4, FOLR1, SLC6A2, RBM45, GABRG3, DNAH8, EIF3G, SLC18A2, CCDC68, MTUS2, STIM1, UNC5D, TSBP1, HRH3, CATSPER4, SOCS2, MTR, PSG5, HINT3, UBXN2B, GALNT14, CIITA, TAP2, NOX4, NKAIN2, H2AC6, GAD2, TNFRSF1A, PPAN, PRKN, POLI, RBFOX1, GRM8, IFNG, BLMH, NUP37, PIK3IP1, DPP6, PHF20, HLA-DQB2, SLC6A3, MICAL2, MAOA, GRID1, MCC, FAM171A1, TAAR1, LRRC7, GDNF, PDE4B, ATF6, TAP1, CACNG2, CD40LG, HLA-DPB1, FGF10, TNFRSF1B, TF, SLC17A5, TRIB2, ABCG1, ZYG11B, CHKB, FREM2, SFRP1, PYROXD2, SHC4, ANTXR2, BBS9, IQCM, HCRT, CA10, ATXN3, KALRN, GH1, FSTL5, COMT, TANC2, IFNA1, ASTN1, SERPINB5, TCERG1, MAP3K7, OXR1, DLGAP2, JPH1, NXPH1, P2RX7, RBMS3, BARX2, TBL1XR1, PPAN-P2RY11, GRM5, P2RX4, GLP1R, FAM3D, TNF, EPHB1, TENM2, TMEM132B, CD200R1, RAD50, NFATC2, ERI1, CXCL8, HLA-DRB4, SRGAP2, P2RX2, PPARA, TJP1, MX2

Column: 41467_2025_66109_MOESM3_ESM.xlsx-Supplementary_Data_17-Unnamed_21
Genes (99): CTNND1, MRPS33, AGK, PRPF3, RBX1, ADSL, MVP, ARNT, NPIPB11, TBC1D10B, ST13, GPR20, PAGR1, H4C15, ZNF771, PRRT2, DOC2A, GRAP2, SACK1F, LYPD2, CHADL, MRPS21, SLC25A17, CDC42SE1, MTMR11, PTP4A3, H2BC21, DESI1, ECM1, H2AC20, RBFOX1, H3C15, ASPHD1, TMEM219, KDM7A, NDUFB2, RPS19BP1, SPN, MLLT11, H3C14, SF3B4, ZNF687, OTUD7B, FIMP1, SEZ6L2, QPRT, MKRN1, L3MBTL2, H2AC18, ACO2, RANGAP1, LYSMD1, TEF, OR5B21, PMM1, PRUNE1, VPS45, PLEKHO1, TARS2, WEE2, H2AC21, EP300, BOLA1, PPP4C, H2AC19, ANP32E, FCGR1A, KCTD13, XRCC6, INO80E, CTSS, TAS2R3, ZC3H7B, ADAMTSL4, ANXA9, ZNF689, MINDY1, XPNPEP3, TOB2, SSBP1, OR5AK2, CTSK, KIF22, SV2A, DENND11, CDIPT, TMOD4, TSNARE1, SCNM1, YPEL3, TNRC6B, SETDB1, MAZ, SPAG16, DCC, TAOK2, SLC43A1, DCLK3, DCTPP1

Column: 41467_2025_66109_MOESM3_ESM.xlsx-Supplementary_Data_17-Unnamed_22
Genes (58): ARRB2, ALAD, TBX4, CRH, CAT, GAD1, ABO, AR, DYNLL2, TPH2, SET, MVD, ADCYAP1R1, ARHGAP44, ESR1, HTR1A, TAL1, SEPHS1, RGS2, FOXP2, ESR2, CRHR1, SMS, COMT, SLC6A2, CACNA1E, MAOA, BDNF, CA2, DDOST, SLC6A4, FKBP5, GDNF, EBPL, PRL, PSAP, PDSS1, CRP, LEP, ADORA2A, FMR1, MCF2L, SLC2A9, ASPM, MED12, OXTR, DRD2, NANS, SLC6A3, MANEA, MME, KRT7, SCLY, ELK3, BMAL2, SLC25A20, TSPAN31, OPN1SW

Column: 41467_2025_66109_MOESM3_ESM.xlsx-Supplementary_Data_17-Unnamed_23
Genes (567): PLB1, SRPK2, H3C12, NAA40, TEF, CCDC24, PCLO, TRIM64B, KLC1, H1-5, UNC5D, ITFG2, PDE8A, IQCF3, EPSTI1, SLC28A1, CIB2, MAU2, NTM, ACSBG1, WBP2NL, GLT8D1, COX19, KIF22, NEGR1, KCNB1, DCAF4L1, PBX4, CCDC62, TAOK2, PPP4C, SUN1, ECM1, FGFR1, FSIP2, SEC11A, GSDME, NT5DC2, TRIM35, MIDEAS, CHRNA5, ZNF771, ADAMTS15, C1orf50, TMEM179, GOLGA6L4, GRIK3, SH2B3, CACNA1C, LYPD2, SLC22A10, REEP2, PLPP5, LETM2, SUGP1, H2AC19, MAFK, MRPS33, TMEM184A, RRP7A, DENND11, TRIM77, ANKRD23, GRM3, MYBPC3, CACNA1I, SEMA3G, BOLA1, HNF1A, RANGAP1, CCDC25, RBX1, NOLC1, PUS7, SBNO1, CDC23, DNAH1, PMM1, MTMR11, GMIP, EBNA1BP2, PRRT2, FAM53C, UNC119B, ZFYVE21, CYP2D6, RAI1, IREB2, ATG16L1, GRAP2, SLC43A1, ANXA9, SREBF1, SF3B4, NAA11, ADAMTSL3, PLEKHO1, SPPL3, STAB1, MARK2, PITPNM2, FES, ZBTB44, TTC12, GTF3C3, KDM2B, TRMT61A, CHRM4, STARD7, PROX2, ARL6IP4, ZFAND2A, TNNC1, NKAPL, PXDNL, ELOVL1, DLST, CNNM3, NDUFA6, RILPL1, LPAR2, KCNQ5, CDC42SE1, GPN3, TVP23B, RORA, ZSCAN16, CHRNA3, CAMKK2, YPEL3, TYR, YJEFN3, ARPC3, RFT1, ATOX1, XRCC3, HECW2, SETD1B, CLK1, TCF20, TMOD4, RPTOR, QPRT, FURIN, MKRN1, STIP1, FBXW10, DPYD, ABHD14B, CHADL, DNAJC4, ASPHD1, TOX, H2BC14, TNFAIP2, BCL11B, STAG1, ATP13A1, TSNARE1, MVP, ANKRD36, SORCS3, ADAMTS9, CTSK, OR5AK2, GRIN2A, OSBPL3, SH3GL3, TYW5, MEF2C, ASPG, COQ10B, VPS37B, NUDT22, AKAP6, CHRNB4, SLC25A17, FLRT1, PITX3, ITIH3, KCTD18, F2, MRPL33, DOC2A, GPR137, KNTC1, ORC5, XRCC6, RPS19BP1, ADAMTSL4, XPNPEP3, INPP5D, SACK1F, CCDC150, NEURL1, PHF21A, POM121L2, ABCB9, IL20RB, SKIC8, CTNND1, P2RX7, ACY1, MORF4L1, MOB4, SLC3A2, ARHGAP1, PCGF6, DCC, EP300, ZC3H12A, SLC9B1, RTN1, FIMP1, CDK2AP1, FTCDNL1, PTPRF, NFAM1, VRK2, MLEC, SOX5, MPHOSPH9, PPP1R13B, OR5B21, ETF1, IPO13, HSPD1, TNRC6B, TRIM49D1, TCF4, AOX1, OTUB1, CCDC190, ERI3, ACO2, STIMATE, H4C15, BAG5, MADD, PPP2R3A, AMN, HYKK, TAF5, DRD2, KMT5A, PCMTD1, BOLL, SF1, RCOR2, FCGR1A, PGBD1, LMAN2L, ARHGAP40, FAM216A, ADSL, CDIPT, H2AC18, PDE4B, TIE1, ERMAP, TCAIM, H2AC17, MINDY1, BORCS7, KIZ, SCNM1, HARBI1, BCL11A, FOSL2, TAS2R3, PLCB3, ELOVL3, SLC22A6, ANAPC7, AS3MT, CRY2, CDC20, FAM178B, ZSCAN12, ZNF804A, RPS6KL1, RINT1, TCTN2, SFMBT1, MLLT11, TMEM161B, H4C9, ADAP1, ST3GAL3, NSUN6, ENTHD1, H3C15, DGKI, BAG4, PAGR1, NGEF, PTP4A3, NEK4, SMIM15, MDK, INA, PRPF3, TBC1D10B, PCBP4, SERHL2, TRIM8, NCAPD3, COX8A, ZNF184, SEZ6L2, H2BC21, VPS45, ZSWIM6, B4GALT2, LYSMD1, PPP1R16B, GRM5, SGO2, PSMG3, ITIH4, ZC3H7B, SUFU, EXOC3L4, H2AC21, C1orf210, SNX19, ATXN7, SV2A, SPA17, ATP5MJ, RPEL1, INO80E, RCCD1, SPINDOC, MUSTN1, ATXN2, NT5C2, CSMD1, WBP1L, GTF2H3, ENOX1, KDM4A, STIMATE-MUSTN1, GPN1, UCHL1, MARK3, DDHD2, CNNM2, ACTR1A, CUEDC2, RAD9B, KANSL3, ITPRIPL1, TFAP2B, CNNM4, GNL3, SFXN2, CACNA1D, H2AC12, COA8, OGFOD2, ADSS1, PHF7, CABP1, NCAPH, RILPL2, GNA12, GBF1, ZNF689, ARL3, HYI, LRRN3, H2AC20, ITIH1, PPP1R14B, PSMA4, MRPS21, TMEM42, H2AC16, DCLK3, SSBP1, SLC30A9, H3C11, SNU13, RFTN2, SATB2, PHOX2B, MAZ, ZNF852, SIAE, NEU2, CALHM1, CRTC3, OTUD7B, CNTN4, ZNF592, IMMP2L, ATP2A2, IQGAP1, DDX55, IFT81, H4C13, KMT2E, ADAMTS8, ELFN1, POFUT3, CDC42BPB, TRPT1, TDRD9, TM6SF2, ZKSCAN4, NRGN, THOC7, DRC3, LSM1, KDM3B, DCTPP1, TOM1L2, SPATS2L, CYP17A1, ERC1, TARS2, ZNF687, MRM2, FKBP2, FAM221A, MAD1L1, POC1A, RBFOX1, L3MBTL2, AGK, SYNPR, NMUR2, VPS29, SNAP91, SPATA2, PTK2B, EIF2B1, NMB, H2AC11, NISCH, PRPSAP2, FAHD2B, ABHD14A, EPHX2, SPI1, BNC1, ATG13, TCTN1, MACROD1, NEK9, RHOF, ZSCAN2, HCN1, PBRM1, MPL, ST14, TFAP2D, NSD3, HSPE1-MOB4, IDH3A, EIF3B, NPIPB11, RNF10, SF3B1, MTRFR, GID4, ANAPC5, IGSF9B, H2BC12, PRSS16, BAD, ZSCAN31, TOB2, CTSS, SIVA1, ST13, STAR, ARID5A, CFAP57, TACC1, H3C14, ADGRB1, DGKZ, CKAP5, ABHD5, LRRC9, MARS2, RBKS, CKB, STAC3, ZNF101, NDUFB2, TMPRSS5, KDM7A, SHMT2, NDUFA13, SPCS1, ALAS1, TMEM219, CACNB2, CHRNA2, SIL1, SLC68A1, ESAM, TXNL1, ATP6V0A2, PLCL1, ADAMTS7, H2BC17, SVBP, PGAP1, VEGFB, PREX1, SLC35G2, TMED2, MATR3, FBXL15, AMBRA1, WDR73, PPP2R2B, ATPAF2, H2BC11, VPS26B, DESI1, GARIN6, LIMCH1, RGS6, ZNF506, PCCB, ZNF410, PSD, ANKRD44, YLPM1, ZKSCAN8, ABHD14A-ACY1, EIF5, NCK1, GPR20, SNX8, NOX4, KCTD13, GATAD2A, TRAF3, ANKS1B, SLC39A8, ACADS, SMIM45, ZCCHC8, SETDB1, WEE2, ANP32E, PDCD11, PRUNE1, NFKB2, MYO15A, SZT2, CDC25C, UQCC5, GRIA1, PBX1, INF2, ARNT, AREL1, HIP1R, SPN, ANO10

Column: 41467_2025_66109_MOESM3_ESM.xlsx-Supplementary_Data_17-Unnamed_24
Genes (47): SLC25A17, PPP2R2B, DCAF4L1, SORCS3, TOB2, KLC1, L3MBTL2, ADSL, CSMD1, MARK3, RASGRP1, RERE, NEGR1, EXOC3L4, CHADL, UCHL1, RANGAP1, DCC, EP300, PHOX2B, FSIP1, HCN1, TNFAIP2, RBFOX1, RBX1, PARK7, ERRFI1, TRAF3, TRMT61A, ZC3H7B, ACO2, ENO1, LIMCH1, PMM1, TEF, THBS1, SLC45A1, SLC30A9, ATP5MJ, DESI1, XPNPEP3, TSLIG3B, XRCC6, NPAS3, CKB, COA8, ST13

Column: 41467_2025_66109_MOESM3_ESM.xlsx-Supplementary_Data_18-Supplementary_Data_18_DS-related_cell_migration_gene_modules_DSMM; 41467_2025_66109_MOESM3_ESM.xlsx-Supplementary_Data_18-Unnamed_49
Genes (208): CD24, RPL37A, TIA1, TUBB2A, DDX17, UCHL1, TMEFF2, SFPQ, RPL9, SRSF11, CALM2, ARL6IP1, RPL41, PRNP, AGBL4, RPS20, NCAM1, FXYD6, FOXG1, RPLP2, RTN1, LIMCH1, PCDH10, MT-ATP6, PTN, MEF2C, PENK, HSP90AB1, HSP90AA1, PGRMC1, SCG2, MT-CYB, ISLR2, EYS, TUBB3, GPM6A, HSPA8, ADGRG2, SERINC1, PLK2, CRMP1, RPS21, CCBE1, RPLP0, HMGN1, GNAS, RUNX1, TTYH3, CHL1, CLASP2, MT-ND4, DRAXIN, MT-CO2, EEF2, DACH2, TUBB2B, MSMO1, SV2A, RNF145, ERBB4, PABPC1, FSCN1, EEF1A1, NEO1, TUBA1B, SF3B1, CSPG5, ACTG1, EIF4A2, DNM1L, RPLP1, TSPAN7, FBXW7, NNAT, RELN, DPYSL3, RPL10, NSG1, PRXL2A, APLP1, PODXL2, NSG2, FHIT, ARL8A, PABPN1, GPR12, INTS6, RPL13, HMGB1, L1CAM, CAMKV, RPS15, RPS19, VSTM2L, CBLN2, FLRT2, SLA, ROBO1, ARGLU1, NEUROD2, RTN4, PCYOX1, RPRM, SYT4, IL1RAPL1, RPL3, RPSA, SLC8A1, RPL18, ITM2C, STMN2, PCM1, MT-CO3, RPL5, TOP2B, CSRP2, OSBPL8, STMN1, HNRNPDL, SEMA3C, MEX3B, PPP1R14B, SLC26A3, SQLE, RPL6, POU3F3, APP, RPL27A, TEX11, EPHA4, FGF9, KIF1A, ENC1, DYNC1H1, SLITRK5, NDN, LUC7L3, PLPPR3, TMEM132A, MT-ND3, RPS8, UBB, TMSB10, MT-ND1, GDI1, CALM1, FASN, LRMDA, CDK5R1, MT-ND2, B3GAT1, RPS27A, FTH1, SEMA7A, PPIA, TUBA1A, TMSB4X, RPL13A, TMEM200C, SHTN1, EEF1G, PSAP, HMGCS1, UBC, HES6, TUBB, LMO4, FZD3, THY1, ATP1B1, GALNTL6, NOP53, ARF1, RPS3, WSB1, MARCKS, NRXN3, RPL23, RPS17, ZEB2, FAM171A2, CTNNA3, CKB, CADM3, CAMK2B, CDH18, RPS2, B4GALNT4, HNRNPA1, FJX1, HMGCR, ADRA2A, LPL, NRXN2, NDUFC2, MAP1B, RPL7A, PCDH15, RTN3, AFDN, MEGF8, SARAF, SNN, MT-CO1, MARCKSL1, KIDINS220, KLF6, RPS18

Column: 41467_2025_66109_MOESM6_ESM.xlsx-Figure_2d-Figure_2d_Cell_type_specific_chr21-related_DEGs_log₂FC_in_the_PFC_and_STP_of_individuals_with_DS_versus_Control
Genes (39): PCP4, NCAM2, PCBP3, IFNAR1, BRWD1, APP, HSPA13, CHODL, CCT8, DSCAM, SAMSN1, RUNX1, PRMT2, UBE2G2, CFP, LSS, KCNJ6, BACH1, SOD1, GRIK1, TMPRSS15, CXADR, TTC3, ATP5PO, MX1, SUMO3, KCNJ15, AGPAT3, HMGN1, EVA1C, GET1, ERG, JAM2, SON, DIP2A, HLCS, ATP5PF, MRPS6, TIAM1

Column: 41467_2025_66109_MOESM6_ESM.xlsx-Extended_Figure_3c-Extended_Figure_3c_The_direction_consistency_of_DEGs_of_Bulk_RNA-seq_in_DS_snRNA-seq_data
Genes (721): ZSWIM3, COPS7B, MAFF, STK32A, CTSD, DPF2, ANKDD1A, ZDHHC24, OXNAD1, PARD3, PKNOX2, GALNT12, CRTAC1, RAD54L2, ABLIM2, CBS, PRMT2, TMED4, LPL, ARID1B, MYBL2, PORCN, ZNF93, CHRM1, RIBC1, TNFAIP8, SH3RF1, COL4A1, DUSP3, PSMD3, PAPSS2, GLRA3, DPY19L2, GTPBP10, CA4, C8G, CES3, GBA3, OR5B21, RRP1B, FGF4, WEE1, UBIAD1, ADD3, LRRC3, SLC6A9, GPR20, TMOD3, SLC19A2, KLK6, CNTN2, RNPEP, CX3CL1, PAX2, PDXK, PIP5K1C, EPN2, MT1A, H1-7, TMEM205, CEP68, ZNF672, MLN, RHOD, GCNT4, SPEM1, CRLF3, NFE2L2, PLSCR4, ABCG4, OXTR, NDUFS2, CCNE2, TGM6, RXRB, PRG2, S100A10, SLC31A2, TUBGCP5, CC2D1B, IGF2BP1, WDR4, NSUN4, NAT14, IFNAR1, ZNF76, DPYSL4, SLC22A24, PPEF2, TGFB2, COMT, RTP4, HECW1, ASAP2, TRPM5, SPPL2A, SMG1, ALPI, EFNA3, ZNF280D, C2CD2L, TMEM214, PNRC1, UFSP2, PRMT6, NRBP2, RRAGA, ASPH, RBL1, RASGRP3, TSLIG3C, VWF, PDYN, KCNK3, EPN3, EIF4H, SCYL1, PIK3C2B, TAF6L, DNAJB5, ABCC11, MEPCE, ACVRL1, KRTAP6-2, ZNF281, CANT1, SON, COX6A2, SEMA3E, ZFR, TMEM50B, PNKD, AKAP6, CALCB, NOTCH2, ATG4D, TWF1, SLC25A13, TIMP1, STON2, CBLN4, HIF3A, ASB10, TF, ASB1, LGI3, RNF114, MEN1, KIF12, GPR50, P2RX1, TCP10L, NKX2-1, IL4R, NACC1, TSC2, PCSK1, CNGB1, TTC39C, SARNP, GART, PDCD5, IGSF8, IGFALS, RNF26, GZMH, CDK2, PIK3R4, RPS29, MLF2, BACE1, PDE9A, ZNF257, ST6GALNAC2, PES1, SOCS2, KCNC4, PLP2, OXT, CHST12, APAF1, DLAT, HYOU1, RNF220, PTBP1, CPSF6, MED29, INPP5J, ADCK2, ELF3, KIF5B, SLC25A25, NRSN1, SERPINA4, SLC33A2, MAGEB6, GSX2, BCL2, PPT2, GTF3C2, PARP11, NETO1, FXYD4, MPP2, MAD1L1, IGFBP2, DARS1, MT1H, SLC25A44, ANP32B, PDXP, MPZL2, CHST1, KCNH1, IRF2BP1, APLF, MARK2, PCIF1, TRIB2, DIRAS1, DUSP9, PEX11G, COQ10A, GBA2, GLT1D1, PEBP1, C5AR1, ETV3, RNF123, SIRT4, MGST3, TBXA2R, ITGAL, EBP, EGR4, ZBTB22, PRKCG, PTS, CNKSR3, EGR3, CDK2AP2, TMEM135, CD300A, FERMT2, SCO1, SMIM43, SHKBP1, NUPR1, PCBP4, PELI1, RNF31, GPR37, EPB41, ALOX12B, SECTM1, ANO2, ABCC5, NIPAL2, SLC35B1, RING1, SEMA4C, C2CD2, TGM2, RTN4IP1, DENND1C, BCL2L2, KRABD3, USP16, PLXDC1, ATXN7, TMEM38A, ING5, SIGLEC5, SOX18, TMEM204, TP53BP2, CNNM4, TXNL4A, UBE2D3, NLGN3, EBAG9, RAP1GAP, CD300E, VPS26B, RHOBTB3, POU6F2, MSLN, GBA1, CADM4, CDKN1C, NEK6, IL17B, TBC1D10B, ALKBH2, RIMKLA, GALR3, TFPT, SLC12A2, GRIN1, IFNAR2, PREB, SYNGAP1, SLC25A32, BRWD1, AKIRIN1, LIPA, GTF2E2, CHPF2, TMEM164, SEMA6B, LIMK1, C1orf174, TRIM35, CDK5R2, BRI3, PHLDA3, CHST2, A4GALT, UNC119B, MORN5, SRRM1, ZNF783, MED24, SLC4A1AP, NUBP2, LRRIQ1, CFLAR, DMKN, BRPF1, PLEKHA1, SUPV3L1, ZNF461, JUND, FARP2, DDIT4, GAS2L2, HSPA12A, LOXL2, ASPHD1, ZBTB12, AMBRA1, STIM2, MAN1B1, KRT78, ZFP36, NTN5, DUSP10, ST6GALNAC3, SCML1, GNA11, IL17RD, HAUS4, LRRC47, ARL4D, ZNF600, C22orf39, CDC34, MVK, ITSN1, PARD6A, AGBL4, SKI, TYRO3, GALM, ACADS, SLC31A1, RASAL1, EXOC6, OSMR, SSNA1, HOXA13, SLC4A2, PTTG1IP, PYGL, MYOM2, ABCA2, RASA4, TEKT1, SELPLG, PECAM1, GRIN2A, TRMT6, GRIK3, SRF, PRCP, B4GALT2, SCAMP4, HRK, STRN4, NAALADL1, CASD1, PLXNB1, SNAP91, COX5B, OR5AR1, ANGPTL6, SPNS1, CACNA1F, TMTC2, NOL6, OR51E1, DUSP7, PNMA5, ALG13, NOL11, ENPP4, ATAD2, ST8SIA5, SYTL4, PNKP, MRPL2, DPH2, FUT3, STK33, TMEM177, ZDHHC5, ACP5, RDX, GRB14, DHX16, RYR3, FEZ2, KCNF1, ACY3, DNAJC13, ZRSR2, LAIR1, SLC32A1, H1-0, SLC44A3, MPND, MTNR1B, ZNF334, RCC2, KCNQ3, NRBF2, SDC4, NKAIN3, CCDC24, IFNGR2, GAK, C20orf144, THSD4, EMP2, LDHB, TRIP10, RNASE7, TMT1A, PFKL, GRAMD1C, MYBPC2, GPR162, CHRD, CRYZL1, SEMA7A, BACH1, THAP11, AMN, QSOX1, BRSK2, CNPY2, SLC2A10, SRGAP1, TMED10, SAMD8, ANAPC4, BBC3, ADAM11, ROR2, MKLN1, MYBBP1A, TRIM26, GRN, NT5DC1, SNX4, THUMPD2, MATN1, PSG4, LRP3, TMEM53, VARS1, ZCCHC3, PITPNM1, ABCB9, INTS3, GDF10, GALNT2, SYVN1, UBXN6, TMC7, PCNT, NKX3-1, HNRNPL, SMPD1, DONSON, TNFRSF10B, ZNF528, PURG, NCAPD3, CDH22, SKA2, TET3, E2F6, ZNF438, ABCF1, NAF1, SKIC2, LYSMD4, PIGO, PLBD2, FASTK, FANK1, DPY19L3, HVCN1, PARP8, FKBP5, B3GALT4, IL13RA1, MRPL17, SLC16A9, FBL, ZNF3, CLDN14, ZNF559, ANXA3, EPHX3, CCDC28A, CYS1, NKPD1, WASF2, CST5, GALNT14, DEDD, ZNF516, DOLPP1, SLC38A7, CTNNA1, RAB1B, TMEM169, ZNF691, PCDHB7, VSIG4, FAM187B, NRG2, SLC2A1, CPT1C, NR2E1, SLC26A1, SSBP4, PYCR2, ZNF653, CYB5R4, ZNF217, KTI12, IPO13, FBXO31, DLGAP2, PTGER4, PSEN1, KRTAP20-4, ARPC1B, EXOC7, MED27, DBF4B, FOXA1, PRAM1, F11R, CXXC5, TTLL6, ERC2, FOXR2, YAP1, ORMDL3, CSHL1, HMGA1, EBI3, AOAH, NFAM1, TRIM3, LDAF1, SOD1, ASGR1, RAB20, RBMXL3, ROGDI, PLOD2, RSPH10B, JMJD8, DPP3, ACTR3B, ASTL, RPH3A, VASN, CARM1, POLDIP2, NLGN2, RIT1, NEURL4, NR4A1, FXYD3, AFG2B, MARK4, NUDT8, SULT1B1, ZNF12, RUNX1, BCL7C, MET, CLOCK, SLC16A3, MRPL34, PLD3, CD2BP2, ADIPOR1, NGEF, FRZB, LACTB2, INTS1, PRPF3, SEMA5B, F8, PFKFB2, TNFRSF8, MYOM1, DLK2, PXN, GANAB, GAST, NPFFR1, HADHA, ALG1, PTGDR, CCDC88B, RHBDF2, DEPDC5, KANK3, KRT8, HS3ST5, NPTX2, NUMBL, MRPS6, FRAS1, PTPN23, HLA-DOB, CPAMD8, ADM, PGBD5, B3GALT5, CKM, ADRA1B, CSK, NECAB3, CKLF, APPL2, CIITA, GPAA1, BTG3, CABP4, FAM3A, RELL1, UQCRC1, HAUS6, RDH14, GP1BA, FZD10, GPR15LG, ACSS3, LIMK2, HOMER3, LBH, JOSD1, PRKCQ, DAPK3, STOM, ARHGEF2, D2HGDH, AP3B2, ARTN, FPR1, LRAT, DPPA3, PHKA2, ZBTB2, CISD2, RIPK4, CSMD1, TBC1D22B, MORC3, NFASC, EMP1, CORO2B, EPHB6, VAMP8, P2RY1, HR, ENTPD4, GIPC1, NUDT18, C1QTNF4, DDX19B, OLA1, PDK4, FAM131B, HINT2, DKK3, TJP3, SLC22A15, SLC7A8, IL11, PTPRN, PROS1, EIF2S3, SPRY4, BDNF, PRKX, FTCD, GP9, CP, ARF3, ATP13A1, UBE2T
